Paper: PMC9876845
Source: Rummagene, which extracts columns of genes from supplementary tables. Genes are given as human symbols even where the study used another organism, and not in the table's order.

Column: 10354_2022_Article_977.nxml--Mutated_gene
Caption: with increased creatinine values were older (median age 74 vs. 72 years, p = 0.00**5**)  Genotypic features stratified by the presence or absence of impaired renal functionNRASKRASCBLNF1PTPN11JAK2SETBP1TET2IDH1/2ASXL1EZH2DNMT3ASRSF2ZRSR2U2AF1SF3B1RUNX1TP53
Genes (17): SETBP1, NRAS, ASXL1, RUNX1, JAK2, NF1, SRSF2, TET2, TP53, DNMT3A, PTPN11, U2AF1, SF3B1, EZH2, ZRSR2, CBL, KRAS
